Paper: PMC8348869 (part 3 of 3)
Source: Rummagene, which extracts columns of genes from supplementary tables. Genes are given as human symbols even where the study used another organism, and not in the table's order.

Column: 12920_2021_1036_MOESM5_ESM.xlsx-WGCNA_genelist-TUBA3E
Caption: GSE36961 based on 2239 candidate genes, were applied to form WGCNA network (Additional file **5**)  Additional file 5: Table S4. Candidate genes and gene expression values for WGCNA. The details in supplementary materials
Genes (2103): AAMDC, AARS2, AASDHPPT, AATF, ABCA6, ABCC1, ABCC5, ABCD3, ABCG2, ABHD10, ABI1, ABTB2, ACAA1, ACAA2, ACACB, ACAD9, ACADVL, ACAT1, ACE, ACE2, ACKR1, ACKR3, ACOT6, ACOT8, ACOX2, ACOX3, ACSF2, ACSL3, ACSS2, ACSS3, ACTA1, ACTB, ACTC1, ACTN1, ACTN2, ADAM11, ADAM19, ADAMTS9, ADAMTSL3, ADAMTSL4, ADAP2, ADCY3, ADCY4, ADCY6, ADGRD1, ADGRG1, ADH1A, ADHFE1, ADK, ADRB1, ADSS1, AEBP1, AEN, AFF3, AFF4, AGBL5, AGK, AGL, AGO4, AGPAT2, AGRN, AGT, AGTPBP1, AGTR1, AGTR2, AGTRAP, AHNAK, AIF1, AIFM1, AIG1, AJUBA, AKR1C1, AKT1, ALAS1, ALDH1A3, ALDH2, ALDH5A1, ALDOA, ALDOC, ALOX5, ALOX5AP, ALPK2, ALPK3, ALPL, AMMECR1L, AMOTL1, AMY1C, ANGPTL1, ANGPTL5, ANKH, ANKMY2, ANKRD1, ANKRD13A, ANKRD34C, ANKRD6, ANKS6, ANO1, ANO5, ANOS1, ANXA2, ANXA5, AP3M2, APBB2, APCDD1L, APOA1, APOBEC2, APOE, APOLD1, APOO, APP, AQP7, AQP9, AR, ARAP1, ARB2A, ARF3, ARHGAP1, ARHGAP24, ARHGAP35, ARHGDIA, ARHGDIB, ARHGEF12, ARHGEF17, ARHGEF18, ARHGEF2, ARHGEF28, ARHGEF9, ARID1B, ARID2, ARID5B, ARK2C, ARL1, ARL13B, ARMC7, ARPC1B, ARPC3, ARPC5L, ART3, ASAH1, ASAP2, ASB1, ASB15, ASB18, ASB8, ATAD1, ATAD3A, ATF3, ATF6B, ATG13, ATG2B, ATG3, ATL3, ATOSB, ATP13A2, ATP1A1, ATP1A2, ATP1A3, ATP1B1, ATP1B3, ATP23, ATP2A2, ATP2B4, ATP5F1A, ATP5IF1, ATP5MC1, ATP5MC2, ATP5PO, ATP6V0E2, ATP7A, ATP8B1, ATRNL1, ATXN1L, ATXN7, ATXN7L1, AUTS2, AXL, AZGP1, AZIN1, B3GALNT1, B3GALNT2, B3GALT2, B3GAT3, B4GALNT3, BACE1, BAG1, BAG3, BAG5, BCAS2, BCAT2, BCKDHB, BCL11A, BCL2, BCL3, BCL6, BCO2, BCS1L, BDH1, BEX1, BICD1, BICRAL, BIRC3, BIRC5, BLMH, BLVRA, BLVRB, BMP10, BMP2K, BMP8A, BNIP3, BOC, BOD1, BPGM, BRAF, BRD1, BRD3, BROX, BRSK1, BSCL2, BSG, BST2, BTBD7, BTG2, BUD31, C10orf71, C11orf24, C11orf71, C14orf132, C19orf25, C1QB, C1QC, C1QTNF1, C1R, C1orf105, C1orf198, C1orf21, C22orf39, C3orf70, C5orf15, C6, CA14, CA3, CA5B, CACNA1C, CACNA2D1, CACNA2D3, CACNB2, CACYBP, CALCOCO2, CALCRL, CALM2, CALR3, CALU, CAMK2A, CAMKK2, CAMSAP2, CANT1, CAP1, CAP2, CAPN1, CARMIL1, CARS1, CARS2, CASP3, CASQ1, CAV3, CAVIN1, CBL, CBX6, CBX7, CCAR2, CCDC136, CCDC141, CCDC28A, CCDC6, CCDC9, CCL11, CCL2, CCN1, CCN2, CCND1, CCND2, CCNG2, CD14, CD163, CD209, CD248, CD2BP2, CD44, CD59, CD68, CD9, CD93, CDC42BPB, CDC42EP4, CDC50B, CDCA2, CDH11, CDIN1, CDK2AP1, CDK8, CDKN1A, CDKN1C, CDR2L, CEBPB, CEBPD, CEL, CENPA, CENPB, CEP104, CEP68, CEP83, CEP85L, CERCAM, CFAP251, CFD, CHAF1A, CHCHD10, CHCHD7, CHD3, CHDH, CHGB, CHN1, CHPT1, CHRDL2, CHST3, CHST7, CHSY1, CHSY3, CIBAR1, CIC, CIMAP3, CKAP4, CKB, CKM, CKMT2, CLCN3, CLCN4, CLGN, CLIC1, CLIC6, CLIP2, CLIP3, CLIP4, CLMP, CLN3, CLSTN1, CLTRN, CMBL, CMIP, CMKLR1, CMTM7, CMTR1, CNN1, CNN3, CNPY4, CNTNAP3, COA5, COA6, COA8, COL12A1, COL14A1, COL16A1, COL18A1, COL21A1, COL27A1, COL4A1, COL4A2, COL5A2, COL6A2, COL6A3, COL7A1, COL8A1, COMMD3, COMP, COPA, COPS3, COPS5, COPS9, COPZ2, COQ2, COQ3, COQ4, COQ6, COQ7, COQ8A, COQ9, CORIN, CORO1A, COX10, COX14, COX15, COX16, COX20, COX5A, COX6B1, COX8A, COXFA4L2, CPED1, CPNE4, CPNE5, CPT1B, CREB3L2, CREBBP, CRIM1, CRIP2, CRISPLD2, CRLF1, CRTC3, CRYAB, CRYM, CSGALNACT2, CSRNP1, CSRP3, CTBS, CTDSP2, CTHRC1, CTIF, CTNNA3, CTNNB1, CTSB, CTSC, CTSF, CTSG, CTSK, CTTNBP2NL, CUL7, CUX1, CXADR, CXCL2, CXCL8, CXCR4, CYB561D1, CYB5A, CYB5D2, CYB5R3, CYBA, CYBB, CYC1, CYCS, CYFIP1, CYLD, CYP11B1, CYP11B2, CYP1B1, CYP2J2, CYP4B1, CYP4V2, CYS1, CYTH2, CYTH3, DAAM2, DAPK3, DAZAP2, DBN1, DBNDD2, DCAF7, DCBLD2, DCHS1, DCLK2, DCTD, DCTN1, DCUN1D2, DCUN1D3, DDIT3, DDIT4, DDOST, DDR1, DDX23, DDX42, DEAF1, DECR1, DELE1, DEPP1, DES, DESI1, DGAT1, DGKH, DHX37, DHX38, DHX40, DHX8, DIAPH1, DICER1, DIO2, DIRAS1, DIRAS3, DIS3L, DIXDC1, DLD, DLG5, DLGAP4, DMPK, DNAAF2, DNAJC19, DNAJC25, DNM1L, DNMBP, DOCK1, DOCK2, DOCK4, DOK5, DOK6, DOK7, DPCD, DPF3, DPH6, DPY19L2, DPYSL3, DPYSL4, DRC9, DSP, DTNBP1, DTWD2, DUS1L, DUS4L, DUSP1, DUSP16, DUSP23, DUSP26, DUSP28, DUSP5, DVL3, DYNC1LI2, DYRK1B, ECI2, ECM2, ECT2L, EDC3, EDN1, EDN2, EDNRA, EFCAB14, EFCC1, EFHC2, EFHD1, EGF, EGR1, EHD2, EHHADH, EHMT1, EIF2AK3, EIF2B3, EIF3B, EIF3D, EIF3K, EIF4A1, EIF4ENIF1, EIF6, ELAC2, ELAPOR2, ELF1, ELK1, ELK3, ELL2, ELMO1, EMC4, EMILIN1, EML3, EMP1, EMP3, ENAH, ENC1, ENDOG, ENKD1, ENO1, ENO3, ENOX2, ENTPD1, ENTPD6, EP300, EP400, EPHA3, EPM2AIP1, ERAL1, ERC1, ERG, ERMAP, ERRFI1, ESR1, ETFB, ETFDH, ETFRF1, ETNPPL, EVA1B, EVI5, EXOC6B, EXOG, EXT1, EXT2, EXTL1, EZH1, F13A1, F2R, F2RL1, F2RL2, F8, FAH, FAHD1, FAHD2A, FAHD2B, FAM107A, FAM107B, FAM110B, FAM124B, FAM13B, FAM13C, FAM185A, FAM219B, FAM227B, FAM234A, FAP, FARP1, FARSB, FASN, FASTKD1, FASTKD2, FAT1, FAT4, FBH1, FBN1, FBXL17, FBXL19, FBXL4, FBXO32, FBXO38, FBXO9, FBXW11, FBXW2, FBXW4, FBXW7, FCER1A, FCER1G, FCF1, FCGBP, FCGR2A, FCHSD2, FCN1, FCN3, FDX1, FEM1A, FEM1B, FES, FGD2, FGD5, FGF12, FGF18, FGF7, FGFBP2, FGR, FH, FHIT, FHL1, FHL2, FHOD3, FIBIN, FILIP1L, FITM1, FKBP11, FKBP2, FKBP3, FKBP4, FKBP5, FKBP9, FLNB, FLNC, FMNL3, FMOD, FMR1, FN1, FNDC1, FNDC3B, FOS, FOSB, FOXO1, FOXO4, FOXRED1, FOXS1, FPR1, FRK, FRMD3, FRMD5, FRY, FRZB, FSCN1, FSD2, FUNDC2, FXN, FYCO1, FYN, FZD2, G0S2, GAA, GAB2, GABRB1, GADD45A, GADD45B, GADD45G, GALK1, GALNT10, GALNT16, GALNT18, GALNT2, GARNL3, GAS7, GATA2, GATA4, GATA6, GATAD2A, GATAD2B, GATB, GATM, GCC1, GCDH, GCFC2, GCNT2, GCOM1, GDF10, GDF15, GFOD1, GFOD2, GFPT2, GINS2, GJA1, GJA3, GLA, GLB1, GLDN, GLG1, GLI3, GLRB, GNA15, GNAQ, GNPAT, GNPTG, GOLGA2, GOLGA3, GOLIM4, GON4L, GON7, GOSR2, GOT1, GPC6, GPD1L, GPD2, GPI, GPN3, GPNMB, GPR107, GPR155, GPR173, GPR183, GPR22, GPR34, GPR4, GPT, GPX8, GRB10, GRB14, GRIA3, GRM1, GRPEL1, GSDMD, GSK3B, GSN, GSS, GSTM4, GTF2A1, GTF3C4, GTF3C6, GTPBP3, GTPBP8, GUCA1C, GZF1, H2AC25, H2AC6, HAAO, HACD2, HADHB, HAMP, HAPLN1, HAVCR2, HBEGF, HCK, HCLS1, HCN4, HCST, HDAC3, HDAC4, HDGFL2, HDHD3, HECTD2, HEG1, HELZ, HEPH, HES6, HEY2, HEYL, HGS, HIBADH, HIGD1A, HIP1, HIPK1, HIPK2, HIVEP2, HJV, HLA-DPB1, HLA-DRB4, HLF, HMGB2, HMGN2, HMGN3, HMOX2, HNRNPLL, HNRNPUL1, HOOK1, HOOK3, HOPX, HP1BP3, HPR, HRAS, HRC, HSD17B10, HSD17B4, HSDL1, HSDL2, HSPA2, HSPA6, HSPA8, HSPB3, HSPB7, HSPG2, HTRA1, HTT, HYAL2, ID1, ID3, IDH2, IDUA, IER3, IFFO2, IFI16, IFI30, IFIT1, IFIT2, IFITM1, IFITM2, IFITM3, IFT140, IFT54, IGF1, IGF1R, IGFBP1, IGFBP3, IGFBP4, IGFBP5, IGFBP7, IGSF5, IL13RA1, IL17D, IL18R1, IL33R, IL6, IMPACT, INAFM1, INCENP, INPP1, INPP4B, INPP5F, INPP5K, INTS15, IP6K1, IP6K3, IPO5, IPO9, IQCE, IQGAP2, IRAK3, IRF6, IRX2, IRX3, IRX6, ISG20, ISG20L2, ISLR, ITGA10, ITGA5, ITGA9, ITGB1, ITGB1BP2, ITGB2, ITGB4, ITGB5, ITIH5, ITPR1, ITPR3, ITPRIPL2, IVNS1ABP, IZUMO4, JAK2, JAM2, JCAD, JPH2, JUN, JUNB, KALRN, KANK2, KANSL3, KARS1, KATNIP, KCNA5, KCNAB1, KCNC4, KCNE4, KCNIP2, KCNJ2, KCNJ4, KCNJ8, KCNK12, KCNN3, KCNT1, KCTD11, KCTD17, KCTD20, KCTD7, KCTD9, KDM3B, KDM4A, KDM5B, KDM6B, KGD4, KIAA0753, KIAA1191, KIAA2013, KIDINS220, KIF13A, KIF13B, KIF21A, KIF3B, KIF3C, KIFBP, KLF10, KLF2, KLF4, KLF5, KLF6, KLHDC9, KLHL12, KLHL2, KLHL24, KLHL29, KLHL3, KLHL31, KLHL34, KLHL40, KLHL7, KMT2A, KMT2C, KRAS, KRT8, KYAT1, LACTB, LAD1, LAMA2, LAMB1, LAMP2, LAPTM4A, LAPTM4B, LAPTM5, LASP1, LBH, LCLAT1, LCN6, LCP1, LDB1, LDB3, LDHA, LDHB, LDHD, LDLR, LEFTY2, LEP, LEPR, LGALS3, LHFPL2, LILRA5, LIMK2, LIN9, LIPG, LITAF, LMBR1, LMCD1, LMNA, LMOD2, LNP1, LNPK, LONP1, LOXL2, LPCAT3, LPCAT4, LRP10, LRP3, LRP5, LRRC2, LRRC32, LRRC39, LRRC41, LRRC49, LRRC8A, LRRFIP2, LRRK1, LRSAM1, LSM10, LSM12, LSM2, LTBP2, LTBP3, LTBP4, LTBR, LTO1, LUM, LY96, LYN, LYPLAL1, LYRM1, LYRM7, LYVE1, LYZ, LZTR1, MAFB, MAFK, MAGI1, MALL, MAML1, MAML2, MAML3, MAMLD1, MAN2A1, MAOB, MAP1A, MAP1B, MAP2, MAP2K1, MAP2K2, MAP2K5, MAP3K3, MAP3K6, MAP3K7CL, MAP3K8, MAP4, MAP4K4, MAPK12, MAPK1IP1L, MAPK8IP3, MAPKAPK3, MAPRE2, MARCO, MARF1, MARK3, MARS2, MASP1, MAST2, MASTL, MATN2, MB, MBP, MCAM, MCCC2, MCM7, MCUB, MDFIC, MDH1, MDH2, ME3, MECP2, MED13L, MED25, MED7, MEF2C, MEIS1, MEIS2, METTL15, METTL16, METTL17, MFAP4, MFF, MFGE8, MFN1, MFN2, MGP, MGST1, MIA2, MIB2, MICALL1, MICOS10, MICU2, MIDN, MIF4GD, MIMS1, MINDY3, MITF, MKRN1, MLF1, MLH1, MLIP, MLLT11, MLLT6, MLYCD, MME, MMP15, MMP2, MMP28, MMP3, MMRN2, MMUT, MOCS2, MON1B, MPC2, MPI, MPP3, MPPED2, MPRIP, MRAS, MRPL1, MRPL16, MRPL3, MRPL35, MRPL38, MRPL44, MRPL50, MRPL52, MRPS14, MRPS18A, MRPS22, MRPS31, MRPS9, MRS2, MS4A6A, MS4A7, MSN, MSX1, MT-ATP6, MT-ATP8, MT-CO2, MT-CYB, MT-ND1, MT-ND5, MT1A, MT1E, MT1G, MT1M, MT1X, MT2A, MTA2, MTERF3, MTFP1, MTHFR, MTIF3, MTMR11, MTMR12, MTMR3, MTO1, MTRF1, MTRF1L, MTURN, MTX2, MUC16, MUSTN1, MVP, MXD4, MXRA5, MYBPC1, MYBPC2, MYBPC3, MYBPH, MYC, MYH14, MYH6, MYH7, MYH7B, MYH9, MYL2, MYL3, MYL7, MYLK2, MYLK3, MYO1D, MYO1E, MYO6, MYOCD, MYOM1, MYORG, MYOT, MYOZ2, MYOZ3, MYPN, MZT2A, MZT2B, NAA10, NAA15, NAAA, NABP1, NACC2, NADK, NADK2, NAGPA, NAMPT, NAP1L3, NARS2, NATD1, NAV2, NAV3, NBPF10, NBPF20, NCAPD2, NCEH1, NCK2, NCR3LG1, NDC80, NDE1, NDFIP2, NDRG1, NDUFA10, NDUFA11, NDUFA12, NDUFA2, NDUFA5, NDUFAB1, NDUFAF1, NDUFAF2, NDUFAF4, NDUFAF6, NDUFB3, NDUFB5, NDUFB6, NDUFB9, NDUFC1, NDUFC2, NDUFS2, NDUFS6, NDUFS8, NDUFV1, NDUFV2, NDUFV3, NEBL, NEU3, NEURL1B, NEXN, NFKBIA, NFKBIZ, NFU1, NHSL2, NIBAN1, NIBAN2, NID1, NINJ2, NIPSNAP3B, NKD2, NKIRAS1, NKX2-5, NLGN4X, NME1, NNMT, NNT, NOAZFP, NOL7, NOS3, NOTCH2, NOX4, NPC1, NPPA, NPPB, NPR3, NPTX2, NR4A3, NRARP, NRAS, NRBF2, NRDE2, NSD1, NT5C2, NT5DC1, NTHL1, NUAK1, NUDT17, NUDT4, NUDT9, NUMA1, NUP188, NUP214, NUP62CL, NUPR1, NYNRIN, OBSCN, OCIAD1, OGFRL1, OLA1, OLFML2A, OMA1, OMD, OPA1, ORAI3, ORMDL3, OSBPL2, OSGIN1, OSMR, OSR1, OTUD1, OTUD5, OTUD7B, OXCT1, OXCT2, P3H2, P3H3, PACRG, PACS1, PAFAH2, PAG1, PAIP2B, PAK1IP1, PALM, PANK3, PAPSS1, PAQR9, PARM1, PARVA, PCCA, PCDH12, PCMT1, PCNX3, PCNX4, PDCD1, PDCD5, PDE3A, PDE4D, PDE5A, PDE7A, PDGFRA, PDGFRB, PDGFRL, PDHA1, PDHB, PDK4, PDLIM5, PDSS1, PDSS2, PEAK1, PEBP1, PEBP4, PECAM1, PENK, PERM1, PES1, PET100, PFKL, PFKM, PGAM2, PGAP1, PGS1, PHACTR1, PHF21A, PHGDH, PHKA2, PHLDB1, PHLDB2, PI4K2A, PIAS2, PIAS3, PICALM, PID1, PIGG, PIK3CA, PIK3CG, PIK3IP1, PIK3R6, PIM1, PKD1L2, PKD2, PKIG, PLA2G15, PLA2G2A, PLA2G4C, PLA2R1, PLAU, PLCE1, PLD6, PLEK, PLEKHA4, PLEKHA7, PLEKHB1, PLEKHF1, PLEKHG2, PLEKHH1, PLEKHH2, PLEKHM1, PLGRKT, PLIN2, PLIN3, PLIN4, PLIN5, PLK2, PLN, PLPP1, PLTP, PLVAP, PLXDC1, PLXDC2, PLXNA2, PLXNB2, PMM2, PMPCB, PMVK, PNKD, POFUT4, POGLUT1, POLR2A, POLR2M, POLR3B, POM121C, POPDC2, POSTN, POU5F1, PPFIA4, PPID, PPIL1, PPM1D, PPM1F, PPP1R14B, PPP1R18, PPP1R1A, PPP1R1C, PPP1R26, PPP1R3C, PPP1R9B, PPP2CA, PPP2R2A, PPP2R3B, PPP2R5A, PPP2R5C, PRDX6, PRELID3B, PRELP, PREX2, PRF1, PRICKLE1, PRICKLE2, PRKAG2, PRKCD, PRKCH, PRKCQ, PRKRA, PROM1, PRORP, PROS1, PROX1, PRR16, PRRX1, PRXL2A, PRXL2C, PSMA3, PSMC2, PTDSS1, PTDSS2, PTGR2, PTGR3, PTH1R, PTPN1, PTPN11, PTPN14, PTPN21, PTPN3, PTPN9, PTPRA, PTPRD, PTPRE, PTPRR, PURB, PVR, PWWP3B, PXDC1, PXDN, PXDNL, PXMP2, PXN, PYGB, QDPR, QPCT, R3HDM2, RAB11FIP3, RAB11FIP5, RAB15, RAB35, RAB3A, RAB5C, RAB6B, RAB9B, RABAC1, RABGAP1, RABGAP1L, RAC2, RAD21, RAF1, RAI2, RALA, RALGAPA2, RALGPS2, RAMP1, RANBP3L, RANGAP1, RAP1GAP, RAP1GAP2, RAP2A, RAPGEF1, RAPGEF5, RARRES1, RASD1, RASL11B, RAVER2, RBFOX1, RBM20, RBM24, RBM28, RBM3, RBM33, RBMS2, RBMS3, RBPMS, RDH10, RDH5, RECK, REEP5, RELA, RERG, RETN, RFK, RGL1, RGMA, RGN, RGS1, RGS2, RGS3, RGS4, RGS6, RGS9BP, RHBDD1, RHOA, RHOBTB1, RHOQ, RHOT1, RIC8B, RIDA, RIIAD1, RILP, RIN2, RIT1, RMI1, RNASE1, RNASE2, RNASEH1, RNF115, RNF146, RNF152, RNF207, RNF214, RNF4, ROGDI, ROR1, RPF2, RRAS, RRBP1, RSAD1, RTL8C, RTN3, RTN4, RTN4IP1, RTRAF, RUBCN, RUNX2, RUSC2, RWDD1, RYR2, S100A10, S100A11, S100A12, S100A13, S100A3, S100A8, S100A9, S1PR3, SAE1, SAMD10, SAMD12, SAMD4A, SAP18, SAR1B, SASH1, SAT1, SCAMP3, SCD, SCN10A, SCN2B, SCN5A, SCO1, SCO2, SCOC, SCP2, SCRN1, SCUBE2, SCUBE3, SDF2L1, SDHA, SDHAF3, SDHD, SDSL, SEC16A, SEC23B, SEC31A, SEC61A1, SEL1L3, SELENBP1, SELENOS, SEMA4B, SERINC3, SERPINA3, SERPINA5, SERPINB1, SERPINE1, SERPINE2, SERPINF1, SERPINH1, SERTAD1, SERTAD4, SETD1B, SETD7, SEZ6L, SFRP1, SFRP4, SFT2D2, SGCA, SGCD, SGCG, SGIP1, SGK1, SGPL1, SGPP2, SGTB, SH3BGRL3, SH3BP5L, SH3D19, SH3GL2, SH3KBP1, SH3PXD2A, SH3RF1, SH3RF2, SH3RF3, SHB, SHC1, SHISA2, SHMT2, SHOC2, SIAE, SIDT2, SIN3A, SIPA1L1, SIRPA, SKI, SKIL, SLA, SLC12A4, SLC12A9, SLC15A3, SLC16A1, SLC16A3, SLC16A9, SLC17A5, SLC22A5, SLC25A20, SLC25A3, SLC25A4, SLC29A2, SLC2A1, SLC2A12, SLC2A3, SLC30A1, SLC30A2, SLC30A3, SLC35F1, SLC38A1, SLC38A2, SLC39A1, SLC39A10, SLC39A9, SLC44A1, SLC44A2, SLC47A1, SLC4A3, SLC4A5, SLC52A2, SLC5A1, SLC75A1, SLC7A1, SLC7A5, SLC7A7, SLC8A1, SLC9A6, SLC9D1, SLCO2A1, SLCO2B1, SLCO4A1, SLIT2, SLITRK4, SLMAP, SMAD3, SMAP2, SMARCA1, SMARCA4, SMARCC2, SMC1A, SMCO4, SMCR8, SMG6, SMIM13, SMOC2, SMPD1, SMTNL2, SMURF1, SMURF2, SMYD1, SMYD2, SNAPC2, SNCA, SNCAIP, SNED1, SNN, SNRK, SNRNP200, SNRNP27, SNRNP35, SNRPB, SNTB1, SNX1, SNX29, SNX8, SOCS1, SOCS2, SORBS1, SORBS2, SORCS1, SORT1, SOS1, SOX15, SOX18, SOX4, SOX7, SP1, SPAG7, SPARC, SPATA17, SPECC1, SPECC1L, SPEN, SPG7, SPOCK1, SPP1, SPPL2A, SPRED2, SPRING1, SPRY4, SPRYD3, SPRYD7, SPSB1, SPTAN1, SPTBN1, SPTLC2, SPX, SRGAP1, SRGAP2C, SRGN, SRPRB, SRRM4, SSC5D, SSPN, SSUH2, ST3GAL2, ST6GALNAC6, ST8SIA2, ST8SIA5, STAM, STARD13, STARD7, STARD9, STAT3, STAT5B, STAU2, STEAP2, STK38L, STRADB, STRIP2, STX2, STX6, STXBP6, SUCLA2, SUCLG1, SUCNR1, SULF1, SULF2, SUMF1, SUOX, SUPT5H, SUPT6H, SURF1, SUSD2, SVIL, SWAP70, SYNJ2, SYNPO, SYNPO2L, SYNRG, SYT11, SYT17, SYTL5, TACO1, TADA3, TAF15, TAF9, TAMALIN, TAMM41, TANC2, TAP1, TARS1, TARS3, TATDN3, TAX1BP1, TBC1D16, TBC1D17, TBC1D20, TBC1D2B, TBC1D9, TBCC, TBX5, TBXAS1, TCAP, TCEA3, TCP1, TCP11L1, TDRD9, TEAD4, TENT5B, TERF2, TES, TESC, TFRC, TGFB1, TGFB2, TGFB3, TGFBR3, TGFBR3L, TGOLN2, THBS1, THBS4, THEM4, THOC7, THSD7A, THY1, TIFA, TIMM21, TIMM50, TIMMDC1, TIMP1, TIMP2, TIMP4, TIPARP, TIPE3, TJP1, TK2, TKT, TKTL1, TLCD4, TLE3, TLE4, TLL2, TLN1, TLNRD1, TM2D3, TM7SF2, TMBIM1, TMC6, TMED3, TMED9, TMEM116, TMEM120A, TMEM126A, TMEM126B, TMEM140, TMEM158, TMEM178A, TMEM184B, TMEM205, TMEM26, TMEM38B, TMEM41B, TMEM63B, TMEM65, TMEM67, TMEM69, TMEM70, TMEM71, TMEM74, TMEM9B, TMT1B, TNC, TNFRSF11B, TNFRSF19, TNFRSF1A, TNIP1, TNNC1, TNNI2, TNNI3, TNNI3K, TNNT1, TNNT2, TNNT3, TNS3, TOGARAM2, TOMM40, TOP6BL, TOR1AIP1, TP53, TP53BP2, TPD52L1, TPM1, TPM3, TPPP3, TPRG1L, TPRKB, TRAF7, TRAFD1, TRAK2, TRAPPC12, TRIB1, TRIM27, TRIM35, TRIM41, TRIM44, TRIM63, TRIM8, TRIO, TRMT5, TRMT9B, TRMU, TRPM7, TSEN15, TSFM, TSLIG3A, TSLP, TSPAN32, TSPAN5, TSPAN7, TSPYL2, TST, TSTD3P, TTC23, TTC28, TTC9, TTF2, TTLL11, TTLL7, TTN, TTYH2, TUBA1A, TUBA1B, TUBA1C, TUBA3C, TUBA3D, TUBB, TUBB4B, TUBB6, TULP4, TXNRD1, TYROBP, TYRP1, UBA2, UBASH3B, UBE2H, UBE2Q2, UBQLN2, UBR3, UBR5, UBTF, UBXN8, UCHL1, UCHL5, UCK1, UCK2, ULK1, ULK2, UNC13B, UNC5B, UPF1, UQCRB, UQCRC1, UQCRFS1, URB1, USP10, USP14, USP22, USP34, USP46, USP53, UTP11, VAMP3, VAMP8, VANGL1, VASH1, VAT1L, VBP1, VCL, VDAC1, VDAC2, VDAC3, VEGFD, VIRMA, VOPP1, VPS26C, VPS33A, VPS35L, VPS41, VSIG4, VSNL1, VWC2, VWF, WARS1, WAS, WBP11, WDFY3, WDR45B, WEE1, WIPF1, WIPF3, WIPI1, WNK2, WTIP, WWC1, WWP2, WWTR1, XBP1, XIRP1, XIRP2, XPO4, XPO6, XPO7, XRCC6, YAP1, YEATS2, YKT6, YPEL1, YPEL2, YPEL3, YWHAG, YWHAH, YWHAQ, ZBED6, ZBTB18, ZBTB43, ZBTB47, ZC2HC1C, ZC3H12A, ZC3H4, ZC3HC1, ZCCHC14, ZDHHC3, ZDHHC9, ZEB1, ZFAND2A, ZFHX3, ZFP1, ZFP36, ZFTA, ZKSCAN1, ZMIZ1, ZMPSTE24, ZMYND11, ZNF189, ZNF317, ZNF354C, ZNF384, ZNF415, ZNF423, ZNF528, ZNF532, ZNF609, ZNF618, ZNF621, ZNF623, ZNF639, ZNF641, ZNF646, ZNF704, ZNF778, ZNF787, ZNF79, ZNFX1, ZSCAN20, ZYX

Column: 12920_2021_1036_MOESM7_ESM.xlsx-Module_network-fromNode
Caption: genes of the turquoise module. Similarly, a connection threshold value of no less than 0.0**7**  Additional file 7: Table S6. The turquoise and blue modules network analysis
Genes (37): AEBP1, AIF1, ALOX5, ALOX5AP, C1QB, C1QC, CD163, COMP, CORIN, CTSK, CYBB, ECM2, FCER1G, FGD2, FMOD, FRZB, GPR183, HAVCR2, HTRA1, IL17D, ITGB2, LCP1, LEFTY2, LUM, MAFB, MS4A6A, NPPB, NPR3, OMD, PLEK, PLEKHH2, PROS1, SERPINE2, SFRP4, SLITRK4, SULF1, WAS

Column: 12920_2021_1036_MOESM7_ESM.xlsx-Module_network-toNode
Caption: genes of the turquoise module. Similarly, a connection threshold value of no less than 0.0**7**  Additional file 7: Table S6. The turquoise and blue modules network analysis
Genes (55): ACE2, AEBP1, AIF1, ALOX5, APCDD1L, CCND1, CD163, CD209, CDC50B, COL16A1, COL8A1, COMP, CTSK, CYBB, DOCK2, ECM2, EPHA3, F13A1, FCER1G, FGF12, FMOD, FRZB, FZD2, HAVCR2, HCST, HSPA2, HTRA1, IL17D, IRX6, ITGB2, LAPTM5, LCP1, LEFTY2, LYVE1, MAFB, MS4A6A, MS4A7, MYO1D, NPPA, OMD, PLEK, RASL11B, RGS4, SCUBE2, SFRP4, SLC7A7, SMOC2, SULF1, THBS4, TPM3, TYROBP, VAMP8, VPS41, VSIG4, ZBTB47

Column: 12920_2021_1036_MOESM7_ESM.xlsx-Module_network_node-name
Caption: genes of the turquoise module. Similarly, a connection threshold value of no less than 0.0**7**  Additional file 7: Table S6. The turquoise and blue modules network analysis
Genes (69): ACE2, AEBP1, AIF1, ALOX5, ALOX5AP, APCDD1L, C1QB, C1QC, CCND1, CD163, CD209, CDC50B, COL16A1, COL8A1, COMP, CORIN, CTSK, CYBB, DOCK2, ECM2, EPHA3, F13A1, FCER1G, FGD2, FGF12, FMOD, FRZB, FZD2, GPR183, HAVCR2, HCST, HSPA2, HTRA1, IL17D, IRX6, ITGB2, LAPTM5, LCP1, LEFTY2, LUM, LYVE1, MAFB, MS4A6A, MS4A7, MYO1D, NPPA, NPPB, NPR3, OMD, PLEK, PLEKHH2, PROS1, RASL11B, RGS4, SCUBE2, SERPINE2, SFRP4, SLC7A7, SLITRK4, SMOC2, SULF1, THBS4, TPM3, TYROBP, VAMP8, VPS41, VSIG4, WAS, ZBTB47

Column: 12920_2021_1036_MOESM10_ESM.xlsx-genes_Exp_clusters-Supplementary_Table_9_core_genes_expression_value_in_four_clusters
Caption: a slow tendency of decline after K = 4 (Fig. 5a and Additional file **10**)  Additional file 10: Table S9. Cluster of samples and core genes expression values in four clusters
Genes (30): AEBP1, AIF1, ALOX5, CD163, CDC50B, COMP, CTSK, CYBB, DOCK2, ECM2, FCER1G, FMOD, FRZB, HAVCR2, HTRA1, IL17D, ITGB2, LCP1, LEFTY2, LUM, MAFB, MS4A6A, MS4A7, MYO1D, OMD, PLEK, SFRP4, SULF1, TYROBP, WAS

Column: 12920_2021_1036_MOESM3_ESM.xlsx-NCBI_genes-TNNT2
Caption: attained from Gene database of NCBI and 124 genes from OMIM database (Additional file **3**)  Additional file 3: Table S2. HCM-related genes from OMIM and NCBI database
Genes (159): ACE, ACE2, ACTC1, ACTN2, AGL, AGPAT2, AGT, AGTR1, AGTR2, ALPK3, ANKRD1, AR, ATAD3A, B3GAT3, BCS1L, BIRC5, BRAF, BSCL2, CACNA1C, CACNB2, CALM2, CALR3, CAV3, CCL2, CHST3, COA5, COA8, COQ2, COQ4, COQ6, COQ7, COQ8A, COQ9, COX10, COX14, COX15, COX20, COX6B1, COX8A, CSRP3, CTNNA3, CYP11B2, DES, DMPK, DSP, EDN1, EDN2, ELAC2, ESR1, FAH, FASTKD2, FBXL4, FHL1, FHOD3, FLNC, FN1, FXN, GAA, GATA2, GATA4, GATA6, GDF15, GJA1, GLA, HCN4, HLA-DPB1, HOPX, HRAS, HSPA8, IGF1, IGF1R, IGFBP1, IGFBP3, JPH2, JUN, KDM4A, KLF10, KRAS, LAMP2, LEP, LEPR, LZTR1, MAP2K1, MAP2K2, MAPK8IP3, MEF2C, MFN2, MMP2, MMP3, MRPL3, MRPS14, MRPS22, MT-ATP6, MT-ND1, MT-ND5, MTO1, MUC16, MYBPC1, MYBPC2, MYBPC3, MYBPH, MYH14, MYH6, MYH7, MYL2, MYL3, MYLK2, MYOM1, MYOZ2, MYPN, NAA10, NDUFB9, NDUFV2, NEXN, NOS3, NPPA, NPPB, NRAS, OBSCN, OPA1, PDSS1, PDSS2, PET100, PLN, PMM2, PRKAG2, PTPN11, PYGB, RAF1, RETN, RIT1, SCN10A, SCN5A, SCO1, SCO2, SDHA, SGCD, SLC25A3, SLC25A4, SMARCA4, SMYD1, SOS1, SUCLG1, SUCNR1, SURF1, TACO1, TCAP, TIMP2, TMEM70, TNNC1, TNNI3, TNNT1, TPM1, TPM3, TRIM63, TTN, VCL, VWF, YAP1

Column: 12920_2021_1036_MOESM3_ESM.xlsx-OMIM_genes-MYH7
Caption: attained from Gene database of NCBI and 124 genes from OMIM database (Additional file **3**)  Additional file 3: Table S2. HCM-related genes from OMIM and NCBI database
Genes (115): AARS2, ACAD9, ACADVL, ACTA1, ACTC1, ACTN2, AGK, AGTR2, ALPK3, ANKS6, APOA1, BAG3, BMP10, BSCL2, CALR3, CAV3, CDKN1C, CLN3, COA6, COQ4, COX10, COX14, COX15, CRYAB, CSRP3, CYP11B1, CYP11B2, DLD, DMPK, ELAC2, FHL1, FLNC, FOXRED1, FXN, GLA, GLB1, GSK3B, GTPBP3, HDAC3, HRAS, HSD17B10, IDUA, JPH2, KARS1, KRAS, LAMP2, LDB3, LMNA, LZTR1, MLYCD, MRAS, MRPL3, MRPL44, MRPS14, MRPS22, MT-ATP6, MT-ATP8, MT-CO2, MT-CYB, MT-ND1, MTO1, MYBPC1, MYBPC3, MYH6, MYL2, MYL3, MYLK2, MYO6, MYOCD, MYOZ2, MYPN, NDUFA10, NDUFA11, NDUFA2, NDUFAF1, NDUFS2, NDUFS8, NDUFV2, NEXN, NNT, OPA1, PDCD1, PLN, POU5F1, PRF1, PRKAG2, PTPN11, RAF1, RIT1, SCO1, SCO2, SDHD, SGCD, SHOC2, SLC22A5, SLC25A20, SLC25A3, SLC25A4, SMARCA4, SMC1A, SOS1, TCAP, TK2, TMEM126B, TMEM70, TNNC1, TNNI2, TNNI3, TNNT2, TNNT3, TPM1, TSFM, TTN, VCL, YWHAG
